Paper: PMC13761760
Gene lists read by software from the paper's tables and supplementary files (Rummagene). Names were converted to human gene symbols, whatever the organism studied; row order is not kept.

Column: v1.xml-Table_3-Item1
Genes (17): CXCL8 GCLC GPX4 GSR IFNG IL10 IL13 IL17A IL1B IL22 IL4 IL6 PIGR SLC7A11 TGFB1 TLR4 TNF
